Paper: PMC11913097
Source: Rummagene, which extracts columns of genes from supplementary tables. Genes are given as human symbols even where the study used another organism, and not in the table's order.

Column: dgae350.nxml-Table_3-Gene
Genes (45): HNRNPDL CYCS MYH1 MTOR SIRT3 PRKAA1 SIRT1 MAPK3 HMBS PDK4 BMAL1 MAPK14 PER3 HK2 AKT1 TFAM MAL CPT1B FABP3 PRKAA2 CLOCK MYOD1 ACTA1 MAPK1 PPARGC1A CRY2 UCP3 B4GALT5 CS PPARD EIF4EBP1 NPAS2 ALAS1 SLC2A4 PER1 NR1D1 NR1D2 RPS6 CRY1 PER2 FOXO3 FBXO32 PPARG TP53 CREB5
